Source: Rummagene, which extracts columns of genes from supplementary tables. Genes are given as human symbols even where the study used another organism, and not in the table's order.

Genes (56): APLN, AQP1, ARPC5, CD276, CD320, CD36, CD74, COL18A1, COL4A1, COL4A2, EDNRB, EGFL6, ENPP2, EVA1C, FABP5, FAM107A, FN1, FOSB, GADD45G, GSN, HLA-DPA1, HLA-DPB1, HLA-DRB1, HLA-E, HOPX, IRF1, JCHAIN, KLF4, LCN2, LIFR, MMP2, MYL6, NDUFB11, PDGFA, PHACTR2, PLAT, PLVAP, PPIA, PRND, PRRX1, REG1A, RPL10, RPL12, RPL13, RPL13A, RPL18A, RPLP1, RPS9, SLC14A1, SLIT3, SPARC, TGFBR2, TGM2, TMEM233, TMSB4X, TXNIP
Column: EMS144141-supplement-Supplementary_Tables.xlsx-Supp_Table_5-Unnamed_28
Caption: based on expression levels of Wnt target genes10 in 2,275 CRC tumors (Fig. 1a, **Supplementary Table 1**)

Paper: PMC7612746
